Paper: PMC12721125 (part 70 of 164)
Source: Rummagene, which extracts columns of genes from supplementary tables. Genes are given as human symbols even where the study used another organism, and not in the table's order.

Column: peerj-13-20467-s006.xlsx-c5_go_v2023_2_Hs_symbols-Unnamed_187
Genes (899): SMARCA4, CBLB, CCDC88A, PHB2, SPHK1, ZNF827, GPR183, FCHSD2, DYNLL1, FZD2, VCPKMT, AUH, LRFN5, SIRT7, HTR3D, RNFT1, TRPV1, PPARG, CORO1A, PRKAG1, NBN, ILRUN, PER3, SYDE1, EIF1AD, GAS2L1, CBS, GRIN3B, BRF2, FRMD4A, EXTL3, SLC1A1, HOXD12, SYK, ICAM1, SCEL, UBR4, MGAT2, ILDR2, SRI, TYROBP, DLX5, CCL4, CD84, GTPBP1, FOSB, COTL1, FBLL1, GPER1, IL23A, EPO, FYN, SNAI2, SETD4, SREBF1, SMAD6, COX5A, TRIM21, IL4I1, FOXO1, CASQ1, DCX, THEMIS2, RPL22, E2F8, F8A1, CLEC6A, TBC1D1, NOD2, E2F7, DYNC1H1, LIF, ST3GAL3, RIMS2, KIF26A, GTSE1, RP1, OTULIN, PPARGC1A, DVL1, ZBTB7A, MSN, RFFL, KCNK10, KPTN, TGFA, BICDL1, DEFB129, XDH, DGKA, VPS35, WEE1, INPP5D, SLC7A11, GPSM3, CNTN4, CXCL10, SCARB1, HTD2, CSRNP3, NFAT5, DEAF1, SMARCD2, PTCH1, PTGES3L, CD200R1L, RAB22A, RFPL1, NPW, TERF2IP, SLC16A12, TLR4, MAJIN, TIE1, CD177, MAPK3, GJC2, LBP, RAB29, CD99L2, CDC45, CROCC2, NET1, GTF2E2, PDHB, HSPD1, PRDM14, GFRA3, GINS3, MELK, OXTR, CYP2D6, NODAL, CAPRIN1, CEP57L1, NKIRAS2, TBX1, INO80, SLC29A1, PTCH2, FGF22, UQCC3, CTH, ITGA8, PARP1, HOMER1, TRAF2, LMNB1, PIP4K2A, PBRM1, COL1A1, NKD1, HJURP, GPR137C, CYP39A1, OR2L13, SPMIP10, CCT8, H3Y1, PKIA, MBNL1, MAN2B1, RTN2, PRKAA2, KCNJ11, TRAFD1, RDH14, CHMP1A, HOXD9, DPP10, GP1BB, TNFAIP3, IKBKE, CDK5, TMBIM6, INS, EDAR, NTRK3, PIP4P1, EFTUD2, LGALS3, GJA5, CASP9, SMARCD1, CPT1B, CNN1, SIX4, DPH5, FMR1, VDAC2, RBM4, ETFA, RAB11FIP5, HAVCR2, XCL1, CEACAM1, SHANK3, CPE, PATZ1, SLC25A10, TIMP1, LDB1, SMARCA2, PPP4R3B, TRPC3, OSM, CES1, CNTF, TMPRSS2, OR2T5, STRN3, FGF14, SF3B1, EPB41L2, NCOA1, LYG1, DHX15, GPI, ENSA, NOC2L, DNAAF5, LOX, ZNF358, WNT3A, CREBBP, SOAT2, TMEM131L, EQTN, KCNH7, SRD5A3, SEMA5A, KLHL22, EIF2AK4, FNIP1, CTSL, STOX2, UPF3B, CAMK2N2, EPGN, BIN1, DUSP6, TFAP4, HMBOX1, BBS4, FKBP1B, JMJD8, KIR2DS2, BTG1, COL7A1, FGD3, PIP4K2B, CCL16, LILRB2, NDUFA1, MYOCD, STX17, CCN3, BECN2, INHBB, DHX37, FOXL2, LHCGR, RTN4IP1, PLOD3, FBH1, NFIA, MAP3K19, PDP2, RNF135, STAT6, ZMPSTE24, STAT5A, ITGB4, HACE1, FZD6, IFNA4, PAX6, NOP53, PRDM8, PPP2CB, BACE1, RAB36, CRIPT, LRRK2, CFH, KCNQ4, TYMS, PPP3CB, NSMCE2, OLR1, CHMP3, PKP1, SPI1, CNP, FERMT2, RIPK1, PANK3, PRKACB, KLRC4-KLRK1, NOSIP, S100A13, SLC5A11, RHOU, SMC3, ITGB3, VIL1, PIK3CA, CISD2, UBE3A, RACK1, VCP, PDE2A, FHOD3, PIGZ, NFE2L2, RAP1GDS1, OXSR1, NPY1R, PNOC, CLEC12A, XRCC3, BCO2, PLK4, BCL2, F11R, IL5, SFN, FXN, CRYBA1, EPG5, CYP2U1, PROX1, ITGA2, PHLPP2, CTCFL, CALM1, DGKQ, SMAD4, MMP24, GLP2R, CNTNAP1, SLX1A, CSF2, MAPT, STXBP5, MC4R, CTSO, KIAA0319, TPPP2, TAF10, GDNF, SULF1, PAGR1, CD1D, PACSIN2, LYAR, NMT2, NXF2, BAAT, FASTK, APOE, NPPA, CYLD, PCSK9, HSPB1, CFAP298, PINX1, ELAC2, DAXX, PTPN2, NUGGC, COL5A2, CHD7, CLPB, CFAP65, FGFR2, TSSK1B, FBXO4, TSPAN6, DBF4B, CDCA2, TRPC7, EFL1, HAUS5, SLC35E3, CTAGE15, TFRC, PLA2G2E, BLTP3B, MAN2C1, DMAP1, GUCY2F, HSPG2, KDR, SYNRG, PRIM1, GSK3B, CSRP1, KMT5C, TCIRG1, PLPP6, CHRNE, CSF1R, UBE2E2, SLC7A5, DHRS9, ATP2B3, DYNAP, MUC2, MAD2L2, GOLGA2, GRM5, SIK1, DLL1, CAMK2A, HIP1R, GRHL3, PPARA, VCPIP1, MRPS7, ERP27, CEP164, CCKAR, FRS3, CARTPT, PRKAB1, CCL2, LIN7C, GRIK5, SCN9A, SNCA, PTPRN2, DHDDS, CDC27, TBX2, RAB3IP, SEMA6C, OAZ1, SEMA3C, KIRREL1, ITIH4, NYAP1, CRK, FASLG, CASP2, CEND1, HSPH1, RYK, SERPINB2, KASH5, TNN, GHRH, SEMA7A, PF4V1, DCAF12, USP6, NEDD4L, CST2, FCN1, HSPA9, EXOC1, MYC, SPNS2, PTPN6, LIME1, MCEE, NQO1, ZC3H12A, LDB3, CCT5, CFD, MARK4, WNT5A, SOX8, CDK20, S100A14, NLRP1, GALNT11, SMPD1, HAND1, MZT1, PIK3R5, GHR, SFXN2, YKT6, ERCC6L, PDCD1LG2, IGF1, EMP2, PPP3CC, MECP2, RGL1, SKIL, RARA, KCNAB1, GPR15LG, HSPA8, FICD, ATP6V0E2, GPD1, DTNBP1, ZZZ3, CFAP126, NTF3, CDKN3, NR1D2, STAT3, TERB1, DMRTA2, FAM209B, SH3GL2, HLA-DQB2, DCTPP1, PTK2, CNOT8, SUFU, PROK2, MIA2, GIPC1, SOX4, TP53, STX16, SCRIB, U2AF1, REN, CSNK1G1, BRMS1L, DRD4, GCAT, LMNA, PINK1, CAMK2G, RAD21, OR2G2, KAT2B, UGT1A8, IPO7, B3GALNT2, FDX1, DHRS7C, REV1, RPS27, SLC27A1, CENPS, CCL11, RASA1, SV2B, S100A10, ISLR2, HOXC9, H2BC14, DNM2, SLC7A6, MAN2A1, HCLS1, S100A9, THRA, EPC2, NOTCH1, CAMTA2, NEDD9, MYH13, ENG, MAP4, HLA-DRB1, OR51E2, IFNG, UBC, GRIN2B, SYT8, ETV1, FGF13, DRD5, DDX39B, IGFBP1, NTRK1, FN1, DPT, INVS, PLA2G3, SLC12A7, MOCS2, VPS54, DACH1, CDA, PTPRS, CHMP7, WNK1, NADK, RAB11A, TOM1L1, LATS1, CD24, KCNH2, FCER1A, MYB, MFN2, GAB3, CLDN19, BIRC3, FNTA, VPS18, NIFK, CD163, DLX6, NHERF2, PTK2B, CD109, CACNG5, SEMA3A, CLASP2, PGC, FAM3D, CP, RBP1, DTX1, E2F3, PHACTR1, PRXL2C, RAET1G, CWH43, CLDN16, TIRAP, SVIL, SNX7, CSDE1, HMCN2, FLRT3, CDC42, EPB41L4B, SUV39H1, RGS4, ALG3, XRCC1, IQGAP2, VPS25, OPRD1, RBM5, UGT2B28, IL36R, KLHL7, ZFP36L1, HTT, C2CD3, TESC, CALCR, DDR1, NUP54, CAV3, GJB5, KLK5, CSF1, DYRK1B, CLNS1A, RELA, CPNE7, USP43, GZMA, MED21, TTN, STAG2, PPP2R5D, LDLRAP1, COPZ2, ITGB1, SYN2, SIAH2, COX7B2, CEBPE, UGDH, GRAMD1A, RAC1, CLC, CFC1B, GSTA3, FOXC1, PGM2, CD46, MED1, MAST1, TNFRSF21, CSPP1, NANOS3, MAP3K13, WASHC3, FOXJ3, MAPK8IP2, RCL1, SEMA6D, SYBU, DBNL, GFI1, EXT2, EIF5, CXCR3, NDUFA5, C3, GTF2B, ITPK1, TMED9, XPOT, SHMT1, MYO9B, ARL8A, ERCC2, P3R3URF, GALR1, GDF11, CHRM4, NPNT, HES3, CLEC7A, PCDHA2, MEFV, NUP155, GNAT3, LEF1, PLPP3, SLC4A2, RPTOR, FAM107A, PDCD10, PPP1R35, FOXP1, DRC2, HMOX2, PPIB, CANT1, TSG101, ENPP3, INSR, LIPK, SLX1B, EREG, EPHA10, PGRMC1, NDUFS3, DDX5, TH, HNRNPL, GBP2, PABPC1, TGFBR1, IFI27, EHD1, IGFBP6, CUX2, POLR2K, CD36, KRT83, GDF5, NES, PDGFRB, OLFM1, CACTIN, THOC1, GSK3A, IQSEC1, NR3C1, CCR1, FETUB, OSBPL3, NGF, HYOU1, ZWILCH, EIF6, YEATS2, CAV2, XPNPEP3, PON3, SUMO1, RASGRP1, CDH5, CAD, CHRND, CHADL, FGR, COL5A1, TMOD1, DUSP19, SLC12A2, PAK3, GPR20, SYNGR3, SNU13, IL11, CALM2, TRMT11, SNX14, CXADR, HDAC6, SPINT1, BOD1, MTOR, STX5, ITGA3, COX8A, F2RL3, TMEM88, URM1, USP1, RIPK2, WDR35, CD40, STUB1, NECAP2, DYSF, RBMX, LCE4A, GHRL, NOTCH2, RAB8B, PRDM16, DCLK1, MAP2, CIMAP3, SLC8A2, PLD1, DKKL1, IGFBP3, SPPL2C, TRPM4, MTMR9, LIPA, DTL, CAMK2D, GCH1, DNM3, STAU1, FGF2, UBE2J2, SBF2, ERAP2, USP7, CITED1, ROBO2, STOX1, MLH1, EIF4ENIF1, SLC35C1, PIM1, RAP1A, HAP1, SRGAP2C, PRKG1, FGF4, WNK3, ATP6V1G3, RGS17, BCAP31, IARS2, MICU1, COLEC11, DDI2, SLC12A6, LILRB1, TKFC, ENPP2, TFAP2B, HSP90AB1, LRFN2, CXCR4, TNFSF15, CYP7B1, MDM2, GSG1L, CRH, SRSF6, TMSB15A, MMP2, JPH2, HSPA1L, SNX25, NOS3, NCAPD3, HELB, CACNG8, MSX2, SLC39A10, HLA-DOA, CFLAR, DCUN1D5, NLRC3, TNF, HLA-F, WFS1, TNRC6C, TBX15, RAD50, KCNE2, PPP1R12A, TBC1D21, EZR, SLC39A9, DCAF7, MICALL1, SIRT1, RPL8, BMP2

Column: peerj-13-20467-s006.xlsx-c5_go_v2023_2_Hs_symbols-Unnamed_188
Genes (892): DYRK2, SRPX2, CATIP, TPI1, WDR5, KCNK12, RAET1L, PRKCD, SEMA5B, SORCS2, F11R, SLC29A2, CSNK2A1, SYNE1, CXCL6, CNR1, OAZ2, SPHK1, IGFBP3, GPLD1, CUL4A, CREBZF, BICDL2, PHF10, SKI, NOTO, TBX21, CPA2, CD3E, F12, RNF112, TMIGD2, CD19, LYN, ATP6V1A, PTPN9, NXF2B, MYOCD, CEACAM1, ENTR1, DNAI3, SYNJ1, ZWINT, RFPL2, SMARCA4, KIF26B, RTN4, RGS18, HSPD1, DCTN1, DRP2, WNK4, BLK, CFP, KRT84, COL3A1, NME1, TNR, RIPK1, GNB1, RBPMS, ETFB, FAM20A, THBS1, PLTP, SLC39A14, APOF, ALG6, RPL9, NPY2R, SYT1, HPCA, GPR21, C8orf44-SGK3, FGF16, NFATC1, PTPRA, MEPCE, PTPRD, NUDC, MANSC4, EPB41L5, CD74, RAB30, MYRIP, UBD, CAV1, STRN4, CD1E, PRDM2, HLA-DOB, INSM1, TJP1, DCAF12L1, SOD1, CCT6A, UGT1A9, LCE5A, RB1, DCSTAMP, ERCC6, PDE3A, QSOX1, TREM2, RAB27A, PTGS2, NKD2, RPS28, PIP4P2, SEMA6D, STX1A, IL2, POLDIP2, VPS11, PTAFR, CLEC7A, XRN2, PPP1CA, NID1, JAK2, NOL3, LPL, CHMP1B, VPS4A, TFAP2B, SCARB1, CCAR1, LMNB1, MEAK7, CALCR, TNFRSF14, PPP2R1A, NHERF4, EPB42, FTO, KCNH8, FCN2, ST3GAL4, LHX2, SLC46A2, LDB2, TIMP1, HES4, CPT1C, F8A2, TRPC4, DCC, HIP1, CDC5L, COLEC12, FLNA, CEP290, NFATC4, RHO, LATS2, PRKACA, RAF1, SLC12A7, STAT1, GJB6, GSTA4, FZR1, GRIN2C, LMNB2, PRDM1, ITIH5, MGAT3, CNTN5, MANBA, YBX1, MEF2C, RAD50, PALB2, STYX, MRTO4, PYGL, HBS1L, ERCC3, CDK3, OCLN, GINS4, NLRP3, USP9X, CCL21, DLL3, DAZAP2, SHH, UQCR10, ITGB1, SPAG5, PHACTR2, GHRL, IDO1, NR1H3, BCAT1, CSK, CLDN17, ILK, FHOD1, DUSP22, ERP29, NRDC, DGKB, CCL11, RP1L1, TNFAIP3, CHRM5, SEMA3D, RAB8B, HOXA2, TSSK2, MYD88, CLCF1, IKBKG, NDUFAF2, STAC, DDA1, FNIP2, ROCK1, DOLK, CALR, DPH6, IGFBP4, ITPKA, HIP1R, RNFT2, RDH16, CACNG6, MBNL2, CPNE6, CAMSAP1, ATP2B4, DMBX1, GDF3, NDN, RDH14, NPC1, SLC17A3, LIPG, REXO4, MDK, XRCC3, MORF4L1, PPP3R1, TSSK4, FER, EXOC4, LPXN, STAT5A, NF1, B3GALT1, CTR9, KCNJ8, TOB1, INAVA, ZMIZ1, OXTR, GPER1, CHCHD2, MGARP, STK24, CD180, HNRNPLL, MAPK15, RPL29, IGFBP5, E2F4, GTSE1, MCM2, LEP, SYT11, DEFB130A, NPPA, DYNLL2, GJB1, CCND1, CYP2E1, TTC19, HCFC1, DDX3X, RFFL, SVIP, PRKAG2, LHX1, PEX19, MFSD2A, NSMCE1, INSRR, VEGFA, GSK3A, BEND3, DVL2, TRMT112, ITGA2B, CDC42EP1, IL23R, ATP6V1H, PDE4DIP, BRCC3, FAM20C, TNFSF18, LMOD3, HTR3E, GSN, PITX1, TRIAP1, DMRT1, STRA6, MIA3, FGF7, UGT2B7, SNX6, RBPJ, ITPR1, WNT5A, DPP6, FN1, PGLYRP1, NCOA2, FOXF1, KLK6, FOXQ1, RAB37, TOLLIP, NGFR, MTSS1, VILL, TBPL1, SMS, DBNL, MBOAT7, GLRA1, TMF1, CCL5, CYBB, CTNNB1, ICE1, PRDM12, ICOS, FIGNL1, CITED2, NCAPG, ZNF706, CTC1, TMSB15B, INTS3, CTAGE4, RANGRF, PIP4K2C, PDPK1, UBA52, GRIN1, SUMO1, GBA1, MYBPC3, SMARCD3, STAT5B, CNN2, SMC4, CEBPA, SULF1, CD24, MINK1, GRM1, E2F8, HLA-G, IFI35, IFNA5, PLA2G5, UBE2J1, CCDC88C, LATS1, PAFAH1B1, HTD2, SYDE2, SF3B2, ZFYVE19, CLDN2, IRAK3, DKK3, NPPC, SLC25A11, CHID1, MYCT1, TRAF3IP2, FDX1, MAPK1, SLC30A5, OSBPL6, MELTF, JAGN1, MAPK9, GGPS1, LILRB4, BNIP1, FZD7, CANX, CADM1, PAXBP1, KNG1, CIB1, WDTC1, HAUS1, CITED1, CBARP, TESK1, PTGDR, CSAG1, TIMELESS, PRRX1, LMNA, GOLPH3, PDGFA, EIF5A, UCHL1, CDC34, JPH3, LIPM, MVP, CYP1B1, SYNE2, PRMT5, MTSS2, CDCA5, NOG, ST3GAL1, IRS2, ERAP1, HID1, ZNF385A, DTX3L, ECM1, IKZF4, HAMP, XK, DYRK1A, GRAMD4, NDUFA6, IST1, XPO1, CFLAR, BRIP1, FASTKD1, CSDC2, DNMT1, TLR5, ERI2, IL4R, HK2, BMP4, DHX38, OPRK1, TBX18, CTCF, IL1A, NREP, PRNP, TPPP2, CHRNE, CALM3, PIP4K2B, CLPX, MCHR1, ZFPM1, GAS6, CAPN3, G6PD, ZBTB1, CLPTM1, VARS1, SGTA, OSR1, SUV39H2, MTHFD1, RDX, LRFN3, NUDT1, CXCL11, DACH1, DDR2, LMO3, GDF7, CYP8B1, CD86, EPS8, KNL1, HES1, FSCN1, NGF, TMEM230, MAX, RBM6, PCK1, KCNH4, RGL2, NOS2, GUK1, ELAVL1, VAMP2, COL5A3, CAD, EHMT1, SLX1B, G6PC2, IRF1, CNOT9, UBE2E3, LRFN1, BET1, STAU2, DNM3, CALM2, MAP3K4, BDH2, PBX1, CASP3, SPAST, IFNK, CAPG, STK40, CHMP4A, DDX54, SLC39A12, VWC2, ESM1, DSPP, RAC2, NR3C2, PARK7, OR4B1, CAMSAP3, GP5, PPP1R9B, RHOV, STX6, ELAVL4, ERC2, NOB1, ERCC6L2, FLG, SEMA4C, SMARCA5, CLDN1, KLRK1, WNT1, CDT1, LASP1, FNBP1L, RND2, FAM50A, DNAAF11, CFHR1, RAD51, SIK2, TRIM22, GPATCH3, IL10, PRIM2, GLMN, CST3, TRPV5, MSX2, DSCC1, CAV3, PPBP, PLRG1, EPHA1, TSPAN18, EFNA1, GSK3B, FLCN, OSM, CYP3A4, U2AF1L4, RAB11B, GNAI2, RUNX1, SLC13A2, MMP12, TMPRSS3, CD28, RBP2, PTPRC, RAB7A, VRK3, CCL13, UBR5, PLCB1, CDC25A, YOD1, PCDHA3, NCAPD2, LYG2, DNAAF6, MAP3K2, CRKL, VCP, MAGI3, BAX, SIRT2, PFDN5, CPNE1, EHD2, MTPN, KLF4, LILRB2, CERS1, LRP4, EBAG9, STX5, RIF1, ORAI1, GPR143, PPP3CA, SYT9, DHFR2, OR2T6, FOXK1, HPN, FASTK, FAM110C, GTF2F1, PRDX1, SFR1, RNF138, GFRA4, FAT1, NR2F2, ICOSLG, RNF207, XIAP, HYAL2, CBLC, MT3, LDOC1, CEP63, SH3GLB1, FERMT3, PRDX6, KCNE3, FOXJ1, CDH1, GPHRA, CAMKK1, WTIP, TGFB1, HYDIN, MOBP, PRKAB2, YBEY, EIF1AX, OR2L2, SV2A, SYT7, LACC1, FGF23, ZMPSTE24, PNP, PTPRT, PLD2, C5AR1, SLC17A8, MOV10, POLR2L, DUSP10, WASHC4, NUMB, VTN, SFTPA1, PGM2L1, HLA-DRB3, REV3L, PIK3R6, NLRC5, CEP19, NDUFS4, CFAP68, THY1, CYP2W1, DEDD, SNAP25, M6PR, SLC7A5, CCN4, OR13C8, PACSIN3, DCAF8, TAF11, IAPP, DVL1, HNRNPU, EDN1, CREB3L4, SARM1, SLX4, HSPA1L, HMCES, BBS5, KLHL22, DUSP7, WARS1, SLC7A8, SYN3, MICU2, NUP58, BACE2, GBP3, SLC25A23, IQCB1, SDC4, PTK2B, FKBP1C, H2BC15, DHX33, SLC12A8, KIR2DL4, PRCP, SEMA7A, CAPN10, STARD9, PRDM14, NCKAP1L, SMCHD1, ARL8B, CPTP, MYO16, SOX9, SLC16A2, KIF14, INSL3, SULF2, SPN, MLST8, WASF2, DHCR24, HOXD10, PLK1, GRSF1, HCN1, SNCA, CNTNAP2, TBX5, CLTRN, TWIST1, SBNO2, KLHL8, CD164, FGFR4, CFAP43, NETO1, MMUT, SLC4A3, NOS3, PPP1R13L, MYOD1, PUM1, TBC1D10A, GAS2L2, EIF4A3, CPNE8, COX5B, RAPGEF1, FECH, PIK3C2A, KLK3, PINK1, PLA2G10, SRF, PPP5C, HAND2, HLA-DRA, FOXC2, ENPP4, STS, MMP24, EPGN, PDHX, CCL17, KBTBD2, BIRC5, SPINT2, CENPX, KCNAB2, OR2G3, BSCL2, SMAD3, MAS1, EFTUD2, SV2C, SLC9A1, TNIP2, TEX15, SCYL2, CTSS, ZSCAN4, FLII, LTA4H, CSNK1G2, IL4, TERB2, TMEM38A, CD226, TGOLN2, PARP2, SMAD7, GPX2, CDK5, PPP2CA, ELL3, SCIN, CSF1R, CXCR4, VAMP3, FBXW8, FGD4, FCER1G, CIDEA, CD300A, DDB1, GIT1, GCDH, CCR3, DEFB118, PIH1D2, HAUS6, SPPL3, CAAP1, RYR1, PDXP, ITGA5, DESI1, SERPINE2, CDKN1A, CLEC1A, ERBIN, CSF3R, LIMA1, HELQ, NPY, AUP1, KAT2B, MAST2, KCNQ5, SCN1B, WBP2, FLT1, STK10, MAP2K1, NDUFA10, RERE, SHMT2, NOTCH1, DIAPH1, S100A7, TFR2, NYAP2, PRMT3, PKP3, POPDC1, CRHBP, SDCBP, CD2, TREX1, IGF2, LDLR, DRC4, CFAP141, FBXL12, PKIG, FOSL1, PHF14, P2RY1, PLA2G2F, EPHA3, SERPINC1, HNMT, UBE2L3, ITGB3, UBQLN1, EVC, GTF3C4, CTNS, CASC3, COL8A1, HSPA9, COL1A2, SLC5A12, ENO1, TPPP3, FOXO3, IL7, RASA1

Column: peerj-13-20467-s006.xlsx-c5_go_v2023_2_Hs_symbols-Unnamed_189
Genes (901): CREG1, HMGCL, KLK7, VSX1, C1QBP, BAIAP3, KRT85, SLC4A4, FFAR1, SNX6, CRHR1, CTAGE6, EIF4E, VSIR, TFIP11, PIP4K2C, SYP, SLC5A2, TMPRSS4, FGD5, CLDN18, MARCOL, DHX37, HHLA2, TNFRSF13C, OPRD1, ZCCHC17, DHODH, DDN, RYR1, PLXNA3, CITED2, FLCN, MAPK14, EFNB2, MBNL3, ATP2C1, ZP3, ZFYVE27, FOSB, UBE2G1, PLK2, CASR, ERCC2, RFPL3, PIP4K2A, CASP8, TSSK3, RNF157, EPPK1, TBX3, CALCA, MCM3, PIP5K1A, NOC4L, SACK1H, CD101, TRA2A, RCC2, DUSP22, TREX1, DCAF8L1, SYNDIG1, RIPK1, NPRL2, EHD3, SMAD7, NFAM1, UQCR11, PTF1A, HACE1, CLDN19, MPST, SV2B, DAB2, PC, HTR1B, DBI, DPF2, EREG, ST3GAL2, DEAF1, FLNA, CCR4, SMARCE1, STRA6, PRDM9, RNF34, MKNK1, HERC2, VWC2L, CD177, CHGA, CFAP44, SLC8A1, TAF1, CAMK1G, TRAF5, C9orf72, ERCC6L, DHFR, MYZAP, SH3GL2, FRAS1, COA3, COLGALT1, WT1, RDH5, ZFPM2, FGA, FLOT2, SELENON, LYPD8, IGFBP4, DUSP8, GZF1, MMP14, SMARCA5, CXCR2, PLD1, RGS2, GRN, CCN5, UFL1, FFAR3, NSF, HCAR2, CLEC4A, AXIN2, CNTN6, IL10RB, HAUS2, YTHDC1, PPP2CA, CACNG7, STRC, SMCHD1, CALM3, SPTA1, SMG1, PRSS12, UMPS, COX6B1, LTBP1, GDF9, PRKAG1, SERPIND1, GNB1, SYT1, SMARCA2, PLIN5, DDRGK1, B3GALT2, DUSP3, SCN11A, OR2G6, ZNF692, PLA2G5, VPS4B, REG3A, LEF1, WASHC5, GAS2L3, PLCG2, CFL2, MPP7, PCDHA4, CLEC9A, ITPK1, VHL, SLC12A9, CRYAB, SLC13A3, PPP2CB, GLRA3, CHMP2A, CD24, GSN, PRKAR1A, GPLD1, TGFB2, PRKN, DKKL1, MET, NCOA3, FCER2, PKIA, TNFRSF11A, CD33, CISH, IFI35, IGSF10, DCP1A, BST1, RNF38, IFNL1, KLK5, FCN3, SYK, CPNE1, PGLYRP3, SLC25A24, GPR22, CLU, SV2A, GART, PLK1, PCYT1B, RNF139, RBSN, PLA2G1B, FOXB1, MAL2, FOXK2, CBY1, GDF5, LRRC4, HRC, ZFP36L1, BET1L, OPHN1, RICTOR, BCAT2, CMA1, F2RL1, SNCA, DPF1, CAAP1, MIIP, MYOD1, H2AX, MAOB, HES5, MICA, HIP1, CHMP4B, TXK, PPP3CB, CNTF, MTTP, PAK2, PGP, SCIN, PKD1, CEACAM4, FSCN2, CDK6, CLCN2, SPICE1, NSMCE2, FPR2, RAB38, GNG13, MAP2K6, SPHK1, CARD19, PCDHGC3, SBNO2, CCL21, OR2L3, VEGFA, RBP5, TRABD2A, DTNA, RAB11FIP1, RIGI, TAPT1, SLC39A14, RNF135, EIF5A2, DCAF12L2, SDHAF2, PCK2, FHIT, PTGER2, NKX2-5, IL7R, SLC44A1, PARP1, CD80, SMYD1, KCNE4, KNTC1, GSTA5, UGT2A1, TCF7, UBL4B, LGALS9, SOCS1, HORMAD1, L1CAM, STAC2, MAPK8IP3, CD1A, FOXP1, E2F5, GNL3, BMP5, DOLPP1, ERI1, FAT2, LRFN4, SUFU, TCP11, DDAH1, DVL3, LCP1, RARRES2, NUP107, SACK1G, CHRNA7, GHSR, NR2F6, HECTD1, KCNK13, CES1, RIOK1, DESI2, CORO7, XBP1, SPDEF, CFAP69, TBC1D10B, PIK3CD, FOXL2, CAMKK2, PTPRJ, DDX17, QSOX2, NACC2, ECE2, CDK5RAP3, CNN3, RAD9A, STK11, COL3A1, SAXO6, INVS, ST3GAL1, LHX2, DYRK3, GPC1, CIRBP, ISL1, CBLIF, TSEN2, PRIMPOL, LETMD1, SCAMP5, ITGAX, TMED10, DNAAF8, TIAM2, CEP192, YAP1, ZCCHC4, PTPN11, PPP2R1B, SEMA7A, PRKD1, GNA12, DEFA1, CPT2, CPNE3, PIN1, ZC3H12A, ETS1, IGFBP5, PRX, FOXJ1, CBX8, SRR, PUM2, JAM3, GSK3B, GPR27, MAS1L, NISCH, MTCH1, RAB31, HNRNPA0, HNRNPD, DHX40, SERPINF1, CSNK2A1, NGEF, HFE, ESYT1, DMRTA2, UBXN1, ZDHHC3, OTUD5, CLDN20, FERD3L, HYAL1, SMARCB1, NMT1, PLSCR1, EZH2, SF3B3, POLR2M, LBP, PTK2, DRD1, LGALS1, TLR7, LIPN, KRT17, PRICKLE1, ZYX, INTS7, TOR1A, SEMA3A, TTBK1, SIRT1, DEUP1, LYN, MEGF8, BMAL1, MICALL2, GPR155, TAF11L10, PACSIN2, HAPLN1, NTS, EIF1AY, EPHA1, DBF4B, MMP12, CENPA, NOTCH1, TNP1, PPP3R2, RET, ZNF830, RAB11B, IGBP1, NHLRC1, SMYD5, HSPD1, RAPGEF4, NTF3, ZNF207, CYFIP1, ST8SIA2, ZFYVE26, LRPPRC, CYRIB, SPINT3, SH3RF1, ARL9, PCSK9, KLK6, TAFA3, CAPN2, RAB8B, ITGA3, CSGALNACT1, PRDM4, CPTP, CCL7, BBS1, CTCF, SLC29A4, ETFBKMT, FLT3, NRDC, FGF17, GK, ST3GAL5, ITGAV, PTPRE, STX6, IL1B, CEP68, STXBP4, GSK3A, CDC42, CD300A, TMSB15C, POFUT1, EPCAM, NCAPD3, CALHM1, GBF1, HCN2, TMEM38B, UPB1, CD2AP, GJB7, FMR1, PROX1, WRAP53, IQCF1, BRME1, NUF2, CDH2, SIRT6, FBXL15, PTGS2, MTOR, COBL, FMN1, OSBPL8, FOSL2, TERF1, MAP2K2, TMED2, NPC1, NLRP1, NIPBL, METTL1, DDB2, MRTO4, LILRB4, MYOG, LAPTM5, YWHAE, SNAP25, G6PD, ITIH6, RPS6, UNG, LIMD1, TP53, ID2, RGCC, KCNAB1, TNFRSF1B, TUBGCP3, FASTKD2, FAM9A, CTSV, TRPC5, CLCN1, CR1, PPARD, IL20RB, CLEC1B, ESCO1, PABPN1, GDNF, THOC1, TRIP11, PRDM14, PMEL, WNK1, FCHO2, STK39, SCARF1, ITPR2, DST, RGL3, FUS, LMOD1, SHTN1, TAL1, CAV3, PLEC, BMP2, TIAM1, MGAT4A, DSTYK, ICOSLG, TMEFF2, DACH2, SOX11, CASP1, NUS1, SLC39A1, SEC61A1, LRG1, KCNJ8, BIRC6, CCT7, ITPR3, IL5, NPY1R, GRM2, SYDE1, GAMT, CCAR2, FNIP1, SEMA3E, TRH, DDB1, TSTD1, DGKD, HLA-DRB1, PCBP4, TAX1BP3, GRIN2D, SOX15, NFATC2, LMNTD1, COPS2, GP6, COLEC10, CHEK1, HNRNPM, CD4, CADM1, CSNK1A1, VARS2, BID, EDN3, MOS, CAPN3, SCG2, PARP6, CDC25C, SELE, MICU3, TASL, CRACD, STK25, WASL, SFTPD, SORCS3, PEX2, GRIN2A, RAB29, PRKAG3, DCUN1D3, NFE2L2, MAIP1, CDCA8, GBP5, PDGFB, NECTIN2, FLOT1, DYNLRB1, SUZ12, CHD7, CPNE9, CYBB, CCL5, BHMT, LRFN3, SIRT4, CACUL1, INS, CD8A, RAD51AP1, IRS2, SUMO1, CDC42EP2, CYP2R1, TRIM25, COLQ, RC3H1, PDGFD, TARDBP, CTR9, PROM2, SYNJ2BP, HLA-A, STIL, CNR2, YME1L1, IQGAP1, VAMP3, MCCC2, IRGM, DVL2, FASLG, CDC6, LIPA, LITAF, SERPINB3, CROCC, NIPSNAP2, JPH4, PRDX2, NEUROD2, RBM7, MSL1, SLC25A12, NEUROD1, CSDE1, IHO1, WAS, KTN1, KCNMA1, LOX, EXOC7, SYT11, SMAD9, IL12A, PARK7, REXO2, MBTPS1, NCF1, WNT4, CUL9, SYT4, E4F1, TNFSF4, HOXD3, CYP3A5, RFK, REST, IL25, RAB21, LIMA1, CUL5, OAZ3, NCAPG2, MUL1, TTC23L, H2BC17, TMIGD2, VAMP8, NME2, GJB2, LDLR, NPHP1, FGF8, RASGRP1, CEACAM1, APOH, ING2, FGF3, PRKAA1, IRF4, BRPF1, P2RX1, CCK, TRAF3IP2, CFAP144, GAB2, GSPT1, SYNE3, EHMT2, EP300, STAT3, KCNS1, PDK1, CEP131, PAK1, ENPP1, SLC1A2, ICE2, HTRA2, ECSCR, BBS7, CEMIP, PLEKHN1, CXCL13, CTNNB1, RYR2, KIF27, FERMT2, MBL2, ATP7A, GIT2, SLC16A7, BSND, RPLP0, NDUFA7, CST4, DYRK1A, CSNK2A2, NDUFA11, MKX, GTF2H1, OCRL, IMPA1, NPHP3, PHACTR3, UBE2I, SEMA6A, PFN1, MARCHF7, EMD, WNT1, IFT122, NRROS, MYO1C, SMG6, HMGA2, CD207, NR4A1, NXF3, PKN1, HIP1R, RAB17, HDAC1, CLCN3, ERAP2, HPCA, KLHL9, PADI2, FBH1, DPH7, CALY, GUCY1A1, MTERF3, F8A3, SLC7A8, CSF1R, UBE2J1, EIF1, CYP26B1, SIK3, PTPRO, CALCRL, PIK3C2B, PHF10, ALG8, NAPEPLD, DENND6A, HAUS7, KAT5, NDFIP1, CCL18, CCL14, RSPO1, SNAI2, DISC1, WASHC1, ERP44, CTSG, KLF4, RNLS, MAP3K20, EPHA2, IRAG2, SVIP, MTHFD1L, CD27, IDE, DEFB1, GABRA5, SPTLC1, PRKACA, LCE6A, DLG1, CAMSAP2, CASQ1, IFNAR1, PREX1, SLC26A6, WLS, NOL3, HVCN1, MAP3K5, EEA1, HSP90AA1, JMJD1C, CFHR2, PFKFB1, MACROH2A1, LHX3, TBX2, SPEF1, GFRAL, VPS35, CYP39A1, MICOS10-NBL1, U2AF2, NDUFS5, ITPKB, SIGMAR1, VMA22, RAPGEF2, FKBP1B, GATA1, EPHA4, TRIP13, VCP, HLA-DRB4, OR4C11, DOCK10, DNAI1, PIAS4, DNAH11, KCNAB3, GLIPR2, OR2T7, DEFB130B, GPHRB, ATP6V1B1, KCNIP1, CREM, GCK, CHRNG, HTR2B, RAB10, TYW2, DLL4, CSNK1G3, SARM1, SSH1, CAPRIN2, OR13C9, TAMALIN, RP2, MYBPH, PIGR, IFNA6

Column: peerj-13-20467-s006.xlsx-c5_go_v2023_2_Hs_symbols-Unnamed_190
Genes (879): CABP4, SLC19A1, GDAP1, GSPT2, FNIP2, CASP4, CPS1, RAB11A, MAP1LC3A, PCSK9, DDIT3, MYH1, H6PD, CALCOCO2, MIPEP, HAUS8, SNCA, BBS9, DUSP9, TRABD2B, DNAH1, TPGS1, LLGL1, PHKG2, NDUFS6, GPR108, GPR143, CLEC2D, RFC1, SURF4, PNPT1, FGF18, CD1A, KLK7, STMN1, FATE1, TCTA, DOCK3, MAP3K7, RABGEF1, WNT5A, FABP4, CHST10, TAGLN2, CCKBR, TSSK6, EP300, GDI2, NCAPG2, PI15, PPP2R1A, CR2, CPNE1, TANC2, NCAPG, CTSW, PTK2B, WNK1, DRC9, CBARP, COQ8B, MAD2L1, PLK3, BICD1, CST7, DCP1B, CDKN2D, FAM89B, BHMT2, FOXL1, TRPS1, PRKDC, GNAI2, CYP39A1, EIF5AL1, DHX9, SIN3A, NUMA1, JMJD1C, SORL1, ELP1, SEMA3E, KCNB1, ATP7B, PNLDC1, LRFN5, PRKCE, TESPA1, YBX3, CALHM2, ROM1, COBL, GABRB2, PKN2, TMED2, MGAT3, EHD4, E2F6, EFNA1, CEP20, VAMP3, CNTN1, DMD, MCOLN1, NLRP2B, CYP3A7, CEP57, VMA22, ESPL1, CRYAA, HASPIN, PCYT1A, CREB3, PAK2, CFLAR, CTSK, SDCBP, RGS20, KCNIP2, IL12A, RANGRF, SLC13A1, DAG1, CTBP1, UACA, CASP2, CENPE, MID1, ERCC6L2, UPF1, CHI3L1, MAX, CD8B, PAX6, SPTBN2, CASQ2, PLD3, SYAP1, GP9, CD40, IFIH1, ST3GAL4, SYN1, SFRP1, HAP1, HSP90B1, RC3H2, VAV1, CAMSAP3, COCH, SPTA1, HACL2, RER1, RAB32, VAMP4, PDGFRA, GPR68, IPO5, CCN1, GTF2H2, PLRG1, ISG15, C2CD2L, DYRK1B, SMARCC1, TFPT, SLC11A2, PPP2R2A, CPPED1, TSEN34, CDC45, OXT, CSK, FFAR2, BST2, STING1, GUCY1B1, CD1B, HSP90AB1, ISL1, CLDN11, DGKE, RAB10, SLC5A3, PKP1, NEURL1, EPN3, DDX21, NTRK3, ITGAV, PARP3, SLC44A2, SOX2, CARD11, TAB1, SDF2L1, RPS6KA2, COPS5, PIK3C2G, LONP2, ATP6V1B2, ZMPSTE24, TMOD1, RASL10B, PTGER4, POFUT2, WASF1, RNF14, CD38, CFHR5, NUCLEOLIN, LIMA1, GAS7, TCP11X1, SELENOK, NCOA1, RFPL4A, DHH, EEF1AKMT4-ECE2, SNAI1, MAP3K21, KCNMB1, MED1, MLYCD, CYB5A, PTGS2, COX7A1, MRE11, GK2, RANBP2, SLC25A13, GSTM1, FKTN, OR51E2, TGM2, CALM1, DHPS, RSPO2, DEFA1B, TBX1, PAQR3, PSEN1, GJA1, SCNN1B, GNL3L, VSNL1, DRD2, CR1, MTERF4, CD4, ETV2, DPF3, VIPAS39, TBC1D10C, CSRP3, OAZ1, OR13D1, MBTPS2, GSN, VEGFB, WASHC5, PGLYRP4, FOXM1, SPINT4, CAVIN3, HTT, NQO1, PRKAR1A, WRN, GRN, CORO1A, IGF1R, REG3G, DCTN1, SERPINE1, DAXX, LATS1, TNR, HERPUD1, BMP6, DHX57, OR2H1, JTB, CRAT, WDR1, COLGALT2, GSK3B, WARS1, IL6, EIF1AD, APOL1, RAB39A, OR4C12, PASK, DPYSL5, IRAK1, ERCC3, PDPK1, MRI1, GAB2, FLNB, MTPN, SLC25A12, DPYD, KCNQ1, STAT1, CDKN1B, LRRC4B, CDC42EP3, PKIB, POLR3A, DMP1, ZNHIT1, PRKD1, NT5C2, PRDM5, SEMA6B, PRKAG2, CNGB1, NCAPH, RDH8, HUWE1, LOC102724560, KAT5, CCN6, RYR2, CD33, LHX3, HLA-A, FGD6, CPNE3, LIAS, NMT2, ITGA2, POLDIP2, CD27, NANOGP8, NFATC3, UQCRB, PIK3CA, NCAM1, NUB1, LRP2, DLGAP5, CYP3A4, FOXA1, GSDMD, NR4A2, PRKN, PRKCA, BIRC7, PTK7, WAC, HINFP, CLDN18, METRN, RAD9B, MICB, NLE1, PIP5K1B, IFNAR2, PLEKHA4, GAA, PRKACA, SF3B4, HES6, GHR, PRDM4, CTAGE8, SLC34A1, PRDX3, NLGN1, LMCD1, CREM, HLA-DPA1, ZMYND11, STK36, IK, IL10, SYNGR1, TRAF6, MATN1, NHERF1, TMEM59L, CCK, KRT86, MYADM, ALG9, SPIDR, FOXP1, SIX1, H2BC21, LMNTD2, SPHK2, PRKACB, HADHA, GPX1, SLC8A2, RBP7, PLA2G3, ID4, HIP1R, FERMT2, RAP2A, CFAP45, CTDSP1, CRK, LRFN4, DEFB131A, CLDN22, ST8SIA2, MUC20, NPRL3, SMG5, IHH, HAND1, MPRIP, CDC7, DHFR, PACS1, MAP2K1, TACR1, DYNLRB2, KLKB1, DISC1, CALHM3, SOCS5, RFLNA, UGT2A2, PCDHA5, HDAC2, TREX1, LAMB1, IL21, CD83, L1CAM, FBXL17, JDP2, ITPR3, TBX6, SV2C, TRDMT1, SPI1, SHH, BTG1, EDN1, ERBIN, CCL15, GTF2I, ESR1, BRSK1, HLX, TAC1, TYRO3, DIP2A, OVOL2, PRSS3, TGFB3, SMYD2, EIF4EBP2, HNRNPR, FGF4, KCNS2, NMUR2, MAP3K13, TAF11L11, GJB6, LGALS4, ITGB1, DDX18, NPHP4, TLR8, GABBR1, IL1RN, NTN1, FSCN3, SOCS4, TRA2B, PMS2, DEDD, PFKFB2, FOCAD, GNG2, UBE2N, NR5A2, SLC30A9, LIPC, CDK1, NOL10, MGAM, MMRN2, CCL2, RIOK2, HNRNPAB, NF1, SOX8, FCGR1A, FBXO22, OR2T8, HLA-E, MTPAP, PLXNA4, CD86, DPM3, GLRX2, ITGA4, FGB, GRIN2B, CD22, RAD51B, MTHFR, CRY1, SLC4A5, CNTNAP1, RPS7, UBE2G2, ERMAP, DCAF13, HTR2A, DUSP3, CHEK2, LRRK2, PRKAA2, SPTLC2, MOGAT1, GDI1, C1QTNF8, RIN3, TRIM21, CCL24, WNT10B, MAZ, WDR81, TBC1D1, MAD2L2, PCCA, LAMA5, ECM1, NKIRAS1, CAPZA1, EIF4G2, DGKI, WDR62, TH, TMC1, PAGR1, NRCAM, PIK3CD, HYAL2, BIN1, SV2B, IFT140, GRIN3A, PCDHGC4, FASTKD3, GCSH, GUSB, CLDN16, CHRD, LGALS1, SPINT2, LIF, SSH2, CLGN, ST3GAL3, IL31RA, DRD1, GAP43, FGA, IGFBP5, COL4A1, RGS4, ING5, FGFR1, ITPR1, CTR9, HYAL4, PDK2, FYN, YY1, PAF1, TRPV4, TBC1D12, ZFP36L2, SUMO1, SCGB3A1, EPHA5, NKX3-1, MCEE, ITPRIP, PIK3R1, DVL3, TTK, UBAP2L, CLDN3, ITGB1BP1, SPTB, PICALM, FMN2, TMPRSS5, MKNK2, EIF1B, DYNAP, MCM4, RAC1, SORT1, CFAP70, LHX4, PDCD7, SEMA3B, OPRK1, ERI2, GCH1, PIP5K1A, TARDBP, CATSPER1, SMARCA4, TM7SF3, MAP6, CNTFR, CCDC51, ESYT2, IFNA7, PPP2CB, SHTN1, NTF3, GRM3, FGF2, CLEC2A, MIF, FLT4, SYT4, FBXO7, CDH3, CXCL2, LIME1, INSM1, CCAR2, DEFB118, CASP10, EXOC8, SPPL3, SERPINF2, FGF21, FBF1, NFKBID, USP16, FAM9B, CD81, MYOM2, BMPR1B, EIF2D, GJA10, KCNN4, CEBPA, WWTR1, TRMT13, CMKLR1, MYOC, BCKDHA, CX3CL1, SLC39A3, MRTFB, FN1, CSNK1D, TNFSF13, LCE7A, TADA2A, PRKCB, SLC13A5, SH3BP1, HLA-DRB5, IFNW1, PTPN22, CRISP1, TTC28, DCUN1D5, FIS1, UBL5, PKDCC, GIP, LYST, NR2E1, CHSY1, COLEC11, RPE65, FOXD1, CTH, ST3GAL6, MSX2, IMPA2, EPHA7, DDR1, HPS4, NDUFA8, RAB11FIP2, GATA2, PAFAH1B1, F11, RPS6KB1, EPHA2, SLC2A1, ZNF830, SLC29A1, GHRL, DCAF8L2, PTH1R, LMO7, NDUFA12, METTL14, MAPT, CXCR4, NR5A1, MYO1E, FMR1, RGL4, DUSP7, FTO, DPAGT1, YWHAE, JSRP1, CEP70, CD24, ECT2, SDC2, IL16, TBX21, KLK8, DACT2, SEMA5A, ITCH, LMOD2, OSM, NCOA6, DTNB, B3GALT4, SNAP25, CAND1, MGAT4B, PLA2G10, HMGB1, TNFSF12, TPCN1, SND1, DYRK4, BCO1, CCDC186, DNAJA1, TSC1, CHMP2B, EXT1, KNDC1, LIMCH1, SLC26A6, YWHAH, BAD, ZBTB20, CADM2, RBM8A, USP7, CLECL1, SQSTM1, TEK, ETFDH, IRF5, OR2L5, KHDC3L, EPHA4, DDX1, CALR, RORA, LEF1, STAT3, COPS3, SEC61A2, HAPLN2, CYP1B1, ASCC3, KCNK15, PEX6, FAF1, SEMA3F, CST5, GPR155, CFAP161, RAPGEF3, CAMK2A, NEUROG1, RYR3, CENPC, PYCARD, MIDN, TESMIN, STAC3, LDB3, CSMD1, CSNK1A1, GNB5, BARX2, IFIT5, TRIM26, TNFRSF14, HADH, EFNB3, ATP2C2, UBXN2A, FES, SYT1, FOXN1, NKD2, ZIC1, P2RX4, CEBPE, RAP2B, KCNE5, ROPN1, SIRT1, GJC1, BMP2, PNP, CCL8, RIOX1, HSPE1, STAU2, MMP2, PLPP6, HOXD4, RPS6KA1, RIPK3, STK26, TMSB4X, RIPOR2, ZNF205, CLDN19, HCN3, PAWR, TNF, SRC, FREM2, SYT2, WDR48, MXRA8, TRPC6, PPARG, CCT8, HAUS3, CD28, SLC39A4, UFM1, HSPA1A, DNAH5, CACNG8, LGALS9, PDGFC, ID2, NUPR1, GPR25, PMVK, ZRANB1, PPP3CC, CHGB, LRP1, PTMS, DCAKD, DTNBP1, CUTA, NGF, HLA-DRB3, FXR1, PAG1, PFN2, CLEC4D, SHANK3, SYT7, DDB2, CDC37, LYN, RHOA, TNFRSF21
